Gene lists read by software from the paper's tables and supplementary files (Rummagene). Names were converted to human gene symbols, whatever the organism studied; row order is not kept.

Genes (7): EZH2, SLC31A1, TP53, ACTB, ID1, NOTCH1, CDKN2A
Column: ADVS-12-e17795-s001.pdf-1-Table_S1_Primers_used_for_qRT-PCR

Paper: PMC12561351
